Paper: PMC10781466
Gene lists read by software from the paper's tables and supplementary files (Rummagene). Names were converted to human gene symbols, whatever the organism studied; row order is not kept.

Column: aging-15-204436-s006.xlsx-Supplementary_File_4-Supplementary_File_4_103_DEGs_of_GSE75010_dataset
Caption: 103 DEGs, of which 76 were up-regulated and 27 were down-regulated (Figure 3A and **Supplementary File 4**)
Genes (93): NDRG1, IGFBP1, MUC1, ZC2HC1A, C12orf75, SH3PXD2A, BHLHE40, OPRK1, HTRA1, CLDN1, HTRA4, ARHGAP45, HCAR2, ANKRD37, TET3, SPON1, HAPLN1, FRZB, NOG, ABCG2, OLFML3, SIGLEC6, NRIP1, HPGDS, SLCO2A1, ARMH4, ST8SIA6, CLDN16, PLOD2, IL1R2, DNAH11, P3H2, QPCT, RASEF, MTSS2, SERPINA3, S100A12, FABP4, GABRB1, NECTIN4, FLNB, PLAC8, SYDE1, GUCA2A, STBD1, INHBA, CPS1, SPAG4, HILPDA, NPNT, MID1, PRKD3, FLT1, TREM1, LEP, LIMD1, EGLN3, CORO2A, CRH, ENG, NTRK2, TLCD5, GPR146, INHA, NEK11, PRL, SLCO4A1, DIO2, SPX, SH3BP5, CALHM4, BCL6, HCAR3, RDH13, AFAP1, TMEM45A, PPP1R1C, ERO1A, CADM3, PROCR, SASH1, HK2, CATSPERB, UPK1B, P4HA1, CP, FSTL3, DEFA1B, GSTA3, ACOXL, TPBG, COL17A1, SFXN3

Column: aging-15-204436-s004.xlsx-Supplementary_File_2-Supplementary_File_2_Autophagy-related_gene
Caption: Analysis (GSEA: https://www.gsea-msigdb.org/gsea/index.jsp) autophagy-associated gene set, a total of 531 autophagy-associated genes were collected (**Supplementary File 2**)
Genes (523): PRKN, PI4K2A, GOPC, ADAMTS7, PRKAG2, RAB7A, BECN2, BNIP1, HSPA8, PEA15, FXR2, DAPK2, ITGB1, HAP1, ILRUN, PINK1, RRAGD, TP73, ZCCHC17, ATG10, BOC, TM9SF1, CHMP2B, SNF8, CDC37, ERBB2, WDR45, PIK3CB, PRKCQ, ERN1, PRKCD, SAR1A, CD93, LAMTOR2, CXCR4, FAM131B, ATG4A, RRAGC, TFEB, STK11, TBC1D25, TBC1D5, VPS39, RRAGA, MAP1LC3B, MAP1S, TUSC1, MAP2K1, FAM13B, PARP1, SNX14, FGFBP1, CASP3, SLC22A3, ULK3, CISD2, ITGA6, C9orf72, TOMM6, CANX, CLN3, ITGA3, SERPINA1, ZNF681, PGK2, NUP93, BIRC6, MAPK1, TBK1, EVA1B, KRT15, MYH11, H3C6, WDR45B, TOMM5, SLC1A4, PTK6, PRKAG3, BLOC1S1, FUNDC1, VPS33B, RNF185, ZNF189, GABRA5, ATG101, GRID2, CALCB, MBD5, EPG5, MYC, H3C8, BECN1, NME2, ATG14, VTI1A, LSM4, VPS11, EIF4EBP1, DLC1, UBC, MAP3K12, VAMP7, DZANK1, LMCD1, HILPDA, HAPLN1, BNIP3, CHAF1B, PHYHIP, FKBP1B, NAMPT, KIAA1549L, SPHK1, UBQLN2, WIPI1, PDK4, STBD1, CCL2, GABARAP, CASP1, ATG12, RAB24, ACKR3, ZFYVE1, TSC1, RRAGB, RAB1B, PIK3C3, PSEN1, C5, VPS28, LAMTOR4, SLC25A19, SMURF1, DPF3, FANCC, STAT2, ARSB, FGF14, FCGR3B, TSC2, CTSD, NKX2-3, TMEM208, LIX1, SLC1A3, ST13, VTA1, CHMP2A, ATIC, RUBCN, BID, DKKL1, CASP8, ATG4D, ULK2, RAC1, ALPK1, TEAD4, ITPKC, EIF2AK2, MVB12A, VAMP8, CLVS1, PPY, RAB23, TMEM59, ALKBH5, TRIM5, BNIP3L, HPR, LAMP2, LAMTOR1, EIF2AK3, MYLK, GDF5, SQSTM1, TOMM70, YIPF1, DRAM2, FOXO3, FAS, KCNK3, H3C1, FNBP1L, FADD, MBTPS2, TREM1, H3C4, ABL1, IPPK, ACTRT1, CHMP4B, NFKB1, BCL2, NPC1, RAB33B, AKR1E2, HSPA5, CHMP4C, SPATA18, MYOM1, HGS, TXLNA, MAP2K7, NLRC4, FANCF, ASB2, MRPS10, CA7, DYNLL2, RACK1, NAF1, RB1, TRAPPC8, RELA, DNAAF2, BCL2L1, VIPAS39, ARNT, DDIT3, MTSS1, MAPK8IP1, BAX, TOMM7, ATG7, KIF5B, STK32A, PRKAA2, RGS19, HSF2BP, LAMTOR3, ITPR1, VPS33A, EIF2S1, SNAP29, TCIRG1, CDKN1A, TP63, TEX38, CHMP3, STOM, CHST3, ANXA5, ACIN1, PEX3, GRID1, NEFM, SLC35C1, PNPO, CLEC16A, VPS37C, MTMR3, ITGB4, FOS, MAPK8, HIF1A, CAPN2, TMEM39B, ATG9A, NR2C2, ATP1B1, PIK3CA, PARK7, CASP4, VPS18, CDKN2A, IL24, SNRPB2, ATF4, TSG101, LENG9, VEGFA, UBB, STAM, DIRAS3, SCN1A, RBM18, HMGB1, EEF2, SUPT20H, TP53INP2, H3C11, HSPB8, NRG1, BIRC5, RAB12, MFN1, PLEKHM1, ATG4B, ATG2B, SLC35B3, FBXO7, GAPDH, FANCL, TMEM39A, ATP5IF1, HSP90AA1, MARK2, H3C10, TOMM22, DRAM1, NRBF2, NRG3, APOL1, CTSA, RETREG1, CLDN7, OPTN, GNAI3, NDUFB9, H3C7, SLC6A1, CDKN1B, REEP2, PPP1R15A, CHMP4A, DYNLL1, LRSAM1, ARSA, CALCOCO2, DNAJB1, IFNG, UVRAG, XBP1, ELAPOR1, CSPG5, MAP1LC3B2, MAP1LC3A, NCKAP1, VAMP3, ZKSCAN3, H3C2, TNIK, PRKAB2, CHMP6, TOLLIP, TOMM20, GMIP, NRG2, PRKAG1, ATG5, TMBIM6, SFRP4, TECPR2, FGF7, HSP90AB1, TP53, MAP1A, SRPX, ATG4C, VPS25, FUNDC2, PEX14, RAB5A, HCAR1, CAMKK2, TBC1D17, PELP1, ATF6, KRT73, CFLAR, SNRPD1, ATG2A, RPS27A, COX8A, PRKAA1, HDAC6, PRKG1, MLST8, ULK1, EEF2K, CD46, ERO1A, OBSCN, PRKAR1A, IST1, DNAJB9, MTERF3, NHLRC1, VDAC1, MDH1, CAPNS1, CTSB, MEX3C, TRIM17, MTOR, GABARAPL2, LAMP1, LIX1L, EI24, SERPINB10, ATG3, ACBD5, EDEM1, PHF23, ZNF593, RFWD3, WIPI2, LAMTOR5, H3C12, KRCC1, CCR2, ATG16L2, ATG16L1, TNFSF10, STAM2, FIS1, TIGAR, ATP13A2, SESN2, ANXA7, GAA, EVA1A, MAP1LC3C, HDAC1, RAB1A, IKBKE, STX17, UBQLN1, SNRPB, UBQLN4, PLOD2, GABARAPL1, H3C3, EIF4G1, AMBRA1, HK2, TECPR1, PIK3R4, TMEM203, RB1CC1, CRNKL1, KCNQ1, PACS2, CAPS, PDK1, VPS37A, VPS16, SLCO1A2, VPS36, SNAPIN, SPNS1, VPS4A, CX3CL1, IHO1, SNTG1, BAK1, DAP, SIRT1, CD163L1, VTI1B, RPS6KB1, P2RX5, TP53INP1, CTSL, RAB11A, IRGM, FABP1, RAF1, VMP1, SLC37A4, MSTN, ATG13, S100A9, NBR1, RPTOR, PRKAB1, USP10, UBA52, TOMM40, PTEN, VPS41, USP13, MAPK9, EMC6, EGFR, TMEM74, WDFY3, PPARGC1A, VPS4B, MRPS2, RIMS3, MFN2, DAPK1, MAPK3, RHEB, VPS37B, LARP1B, SH3GLB1, PTPN22, ATG9B, SIRT2, BAG1, FOXO1, PFKP, BAG3, KLHL24, STX12, FKBP1A, IFI16, P4HB, EPM2A, NTHL1, PRKD2, C1orf210, SUPT3H, S100A8, SNRPF, REP15, LGALS8, CAPN10, MTMR14, VPS37D, PEX13, CPA3, LRRK2, NFE2L2, RNF41, USP30, RBIS, IKBKB, CAPN1

Column: aging-15-204436-s005.xlsx-Supplementary_File_3-Supplementary_File_3_281_genes_within_turquoise_module
Caption: between the turquoise module and PE (Figure 2B), and 281 genes within the module (**Supplementary File 3**)
Genes (240): CALHM4, IL22RA2, GSTM1, HSPA4L, CP, ANKRD37, ARHGAP45, LGSN, LYPD5, MMP1, NPNT, TVP23A, AGPAT5, MUC20, NUDT12, RPS9, CATSPERB, GSTA3, CEMIP, IL13RA2, OTOGL, SERPINA3, CLDN8, PROK1, IL33R, PTX3, TPTE2, MXRA5, SPX, SCD, NPFFR2, DIO2, CASQ1, PSCA, GPR34, PDGFD, FSTL3, NEK11, NDRG1, HAPLN1, HPGDS, LTF, TMPRSS11F, SLC2A3, ABCA12, SLC34A2, PTGS2, RFX6, PLA2G4A, GREM2, CDH6, AFAP1, PPBP, TREM1, C7, MUC1, BIN2, ADGRL3, TRMT9B, FABP4, LVRN, VEGFA, ALAS2, ST8SIA6, ADAMTS3, SIGLEC6, HPSE, ABCA6, KRTAP26-1, GABRB1, ZC2HC1A, ACTA2, VNN1, SASH1, PLAT, RNASE11, S100A12, BCL6, PLA2G2A, ACOXL, HMGCS2, AOC1, GPR155, ABCB1, OR9A2, COLEC10, CCN1, GSTM3, CRHBP, OLFML3, CPXM2, C12orf75, STAT4, UPK1B, IFIT1B, NECTIN4, CDK1, SLC26A7, TLCD5, CA1, ACTG2, SH3BP5, MUCL1, INHBA, NLRP2, GNGT1, DHRS2, QPCT, CYP1B1, FLNB, PLOD2, NLRP10, GALNT11, ASB2, FRZB, STBD1, SERPINI1, AQP11, LIMD1, LRRN1, P3H2, SPON1, GUCA2A, RARRES1, CORO2A, POF1B, CPS1, LRRC39, CXCL14, OPRK1, CBR1, APOL4, SH3PXD2A, NTRK2, DNAH11, GYPA, TMC4, GALNT15, IFI44L, METTL21C, FGF7, B3GNT3, RASEF, FKBP5, LIN7A, HCAR3, STC1, P4HA1, CX3CR1, NAALADL2, ANGPT2, AHSP, TMEM45A, OXGR1, HORMAD1, SFXN3, ARHGEF28, OR51B5, ENPEP, ARMH4, ADGRG7, CNGA1, MAGEA4, CRISPLD1, DPYD, LRRN3, THBS1, CLDN16, TPTE, CGB5, ABCG2, SLC6A15, ZNF114, ABCA8, GTSF1, ENG, CLDN10, NRIP1, CXCL1, VCAM1, HILPDA, TET3, KIT, DEFA1B, CYP24A1, COL17A1, XDH, AOX1, HK2, ODAPH, AQP3, VNN2, CRCT1, ERAP2, SLCO2A1, RGS5, CCL2, SBSPON, LPL, FLT1, MMRN1, ZNF208, SLCO4A1, XCL1, GABRA4, OR52N5, CLEC4M, BBOX1, HCAR2, COXFA4L3, BHLHE40, CLDN1, WNT2, HSPA1A, H2BC14, MID1, SERPINB10, CRH, RASGRP1, INHA, LEP, RPS6KA6, FOS, IL33, ATP2C2, S100A8, PWWP3B, OR4F29, CLC, SV2B, IL3RA, CYSLTR1, TREML2, VSNL1, CADM3, HTRA1, SLC27A2, SYNPR, GPR146, HTRA4
